Source: Rummagene, which extracts columns of genes from supplementary tables. Genes are given as human symbols even where the study used another organism, and not in the table's order.

Genes (324): ARL15, LRIG1, CRAT, PARD3B, VANGL1, RXRA, KTN1, PRRX1, CNN3, EEF2K, MTUS1, HDAC3, CD164, MYO9B, KLF7, MAML3, MRPL47, NCOA3, ASAP2, PI4KB, KCNMA1, TTLL7, VPS53, NTN4, SUN1, EXOC2, MCU, MPRIP, FAM193A, ABCC1, RPL7A, PLCL2, ATP23, ELMO2, ADARB1, ANO5, SLC20A2, CYP24A1, WTIP, MDN1, FLNB, TMTC1, ZNF143, RNF10, SATB1, TRIO, UBE2S, AFMID, YAP1, PRUNE2, ARHGEF10L, ZFHX3, KIF18B, ANKRD27, TTBK2, STXBP5, TBCEL, ATG4B, GREB1L, IGF1R, NFIB, GTF3C5, C21orf58, YEATS2, RPL39, YWHAZ, UNC13C, UBE2E2, TCF7L2, ATP2A2, RALGAPA1, NT5DC3, GPATCH2, NOL12, STAT5B, TOM1L1, ECE1, FLNC, HOOK2, SDK1, CAPRIN1, CSRNP2, N4BP1, ANKRD46, SPEG, CNN1, PKD2, CCDC6, LCLAT1, MYOCD, USP22, OSBPL1A, MIA3, DOCK1, NCKAP1, RYR2, SLAIN2, FOXP1, FAT1, EPB41L5, HSP90AA1, JAK2, CIART, BFAR, CAP2, BCR, BRAF, PHC1, RFX2, PSMB5, NPHP4, SVEP1, MLH1, MYO3A, FSD1L, CARMIL1, PPP1R13L, LAMC1, NFATC2IP, ACTG2, RBM5, CNIH3, ARHGEF10, STARD9, SLC22A3, NFIX, DDR1, ZNF236, SOX13, TNC, TNRC6B, MYO1E, NPLOC4, NEDD4L, RASL12, PCNX1, FNDC3B, GALNT17, RAP1A, CS, SPIDR, PKDCC, SCMH1, PLCE1, SYNE1, COL8A1, PRKAR1A, ARIH1, PIP5K1A, UBA2, OGA, EPHB2, ARHGEF28, RTN1, AP3S1, REV3L, SOX6, KIF13A, PRRC2C, ANO6, DPY19L2, TLE4, GARNL3, RTN3, ABLIM1, LRP5, RBPJ, VPS13C, KRAS, TMEM131L, RNF121, KRT5, AHCY, ZDHHC11, CAMSAP1, NUP155, SLC37A4, SLCO5A1, ZCCHC17, FADS1, LMF1, KANK1, MYL9, HMGCR, RBPMS, UHRF1, FBLN1, RHPN2, GAPVD1, BAZ1B, RASSF3, CMSS1, MACF1, DCAF1, SACS, FANCA, QTGAL, XPO7, ASCC2, TADA2A, ETV6, RNF111, NAA25, TMCC2, CDIN1, SLC39A10, IFFO1, FBXO31, GDE1, TRIP12, DAD1, GAB1, RALGAPA2, FLNA, MINDY4, MYH10, KIF5B, DUSP22, MAP3K4, HSPB1, PIGP, DDX17, ATP2B4, CABIN1, ZNF251, SLIT3, MORC2, XPO6, PTPRA, CASC3, MYO1A, AGO4, SLBP, HMGCS1, TUBB4B, ITGA3, OGDH, CPT1A, SOCS7, CDK12, MCC, C2CD3, HDAC5, TRIM37, SOX5, CRIM1, EPAS1, SSBP2, MCM5, PDE4D, EOGT, RANGAP1, MPHOSPH10, EWSR1, MTF1, ZNF638, ZBTB44, PHC3, MBNL1, KCTD3, KIAA1191, SSBP3, CSRP1, ITPR1, MYH14, WDR1, NONO, RECQL4, ESYT2, UNC13B, CNN2, SPTAN1, PDS5B, PTPRG, INPP5A, LPP, ATOX1, PKIG, NAV2, ADGRA3, ACVR1, RPLP1, PRIM2, NBPF10, WNK1, NID1, KIAA1958, PICALM, CDC123, NFASC, NPTN, SYNE2, CRY2, DGKD, PALM2AKAP2, ATPAF2, ACP6, FIP1L1, LDLR, MGLL, DCLRE1B, RPS14, SLC43A1, ZNF423, ZNF223, CDC5L, MCM2, CTIF, PITRM1, SQLE, EFTUD2, TIAM2, RACK1, DLG1, BARD1, BCL7A, FAM20B, QTRT2, ZNF512, ZC3H4, PKD1L2, DYNC2I1, PRKCB, RSU1
Column: Table_3.XLS-downregulation-Unnamed_14
Caption: comparing IA with superficial temporal artery, 544 circRNAs upregulated while 398 of them downregulated (**Supplementary Table 5**)  Click here for additional data file

Genes (420): RNF13, SLC7A6, SUZ12, CYP20A1, PDE4D, TBC1D14, PRRX1, NUP188, TIAM1, PAPSS1, KITLG, TBC1D4, H3C4, IFI30, H1-3, FHIP1A, GSTP1, ZFR, CSNK1G1, POLD1, TMEM116, NOM1, CSPP1, DUS2, SP100, DNMT3A, SPAG9, DISC1, APBB1IP, MUC16, EMILIN2, SHC3, LPAR3, RNPEP, UMPS, AK2, CCDC91, RPS16, CSGALNACT2, CDYL2, NUP107, ERCC2, LYN, CFAP44, COL1A2, GARIN1A, RNF19B, PDXK, PFKP, ARID1B, PLXND1, TMEM138, UBE2H, HDAC11, CSF2RA, STXBP4, FBXL13, RPS5, ZMAT3, PRR5L, DUSP16, NEIL3, SLC22A23, TMTC2, PCMT1, SEC24A, USP45, JUN, TTC39C, CEMIP, SLC25A43, CAMSAP1, ZNF512, FAM193B, CARHSP1, DDX55, ARSL, SMN1, TRPV1, RBM5, NUP98, TRIO, PTPRM, C9orf85, LAMP1, RASGRP1, CHD7, FOXN3, CCND1, RNF149, LIMK1, ALDH1A2, SLC41A2, ZEB1, GRAMD1B, SEMA6A, GPATCH1, KIAA1549L, CLSTN3, ANKRD27, DCLK2, SCFD1, RHOG, NTRK1, GRID2, FBXO7, IRF2, ATP5F1A, PROSER3, ARPC1B, ATM, DTNA, ENO1, MTPAP, QKI, NEK6, EEA1, CEP85L, GTF3C1, ZFP62, WDR41, EXTL3, TBC1D32, SOAT1, DCUN1D4, ARHGAP1, IFT46, SLC26A11, PHACTR4, AARS1, SHOC1, WDHD1, INPP5D, TOM1L2, RPL35A, LRRIQ1, CENPI, SDCCAG8, MEA1, PIMREG, PARP8, RPL5, FAM13B, CGAS, RPS21, PHEX, DGCR8, PARG, MANBA, MYBL1, PAPPA, TMEM131L, RPL36, WASHC2C, CLIP2, NCOA1, TIMP1, EAF2, DIAPH1, HBG1, BBS9, MED13L, TOR3A, KNTC1, THBS1, FUT8, PHGDH, MED1, HMGA2, SPI1, GCN1, OTUD7A, INTS2, BAGE4, RCAN1, EPSTI1, PRPSAP2, PIAS1, CFLAR, MYT1L, SATB2, DENND5A, BNC2, TET1, TUSC3, GAS2, DRG1, COL5A1, RPS8, FIG4, PTBP3, RHBDD1, TASP1, PRDM2, ZBTB49, PGAM5, UCP2, SNX29, AASDH, PTER, XBP1, TBC1D12, PDE8A, ABHD12, SUCLG2, TPST2, EMB, NEDD9, SLC16A10, PHC3, GPR137B, KDM1B, METTL9, COX5B, RPL34, KATNAL1, CNPY3, USP54, PRXL2B, ADAM22, BCKDHB, NBAS, ZFP57, HSPB6, PPP6R1, NAV3, RASGRF2, MDM2, COA3, PHF20, PINLYP, CASTOR2, LRP8, SLC3A2, RARS1, DAP3, VPS35L, RASA2, ZYG11B, SMOC1, SUSD1, CARD6, TEAD1, DHRS3, IFNGR2, DOP1B, EZH1, RNF213, MTCL1, SOX6, GRAMD4, IL4R, TULP4, NFAT5, MCM10, PTPN9, PCNT, PSAP, DST, CYTH1, MLF2, UGGT2, GANAB, PSD3, MMD, SFMBT2, LRP5, PARP12, BCAT1, LMO7, HBG2, CCZ1B, RNF220, CREB3L1, GABRB3, TTC7B, EEF2, TNFRSF11A, RAB34, FSTL3, HNRNPC, TUT7, VCAN, CRIP1, PPFIA1, PLXDC2, RSRP1, PDE4B, GLG1, PTK2, COL11A1, ARHGAP26, FERMT2, FNDC3A, COPZ2, SLC39A8, CHST15, THAP4, CD74, FBL, TTLL5, WDFY1, COL3A1, SEPTIN6, HEATR5B, FAM114A2, TMLHE, UCK2, LEPROTL1, ZNF544, UBA1, MAST2, SSBP2, POC1B, MYH9, VIRMA, LIN52, ITGAL, CCDC47, MYO1F, UGCG, SSH2, AKR7A2, GALNT17, TRMT2B, IQCK, MRPS35, WDR25, ARFGEF3, CTDSPL2, PDE1C, TUBA1C, CHCHD2, LMNB1, CNOT11, P2RX1, SPIRE1, MLLT10, VMP1, RAP2B, PLXNC1, TMEM71, GFPT2, NUP214, LDB1, EMC8, ERBB2, SLC49A4, ZXDC, FANCB, SLC4A7, CNOT10, ARAP2, SERPINE2, ITCH, CCL24, ARFGAP2, KDM4B, ZNF778, HAUS6, NRIP1, TSPAN14, FLVCR2, ADAMTS7, TNFRSF19, FTL, EIF2S2, ESCO1, CCSER2, ZNF519, SNTG1, TMEM39B, BCAR3, PLEKHG4B, AOPEP, H2AC14, ASAP1, NARS1, ZC3H18, ATG7, DCAF8, ENC1, ODR4, SEPSECS, ASPSCR1, WDR3, CCT8, ELP3, SMAP2, PAN3, SRGN, SYTL5, TANC2, NUSAP1, PCNX2, PDE3B, LCORL, CTNNA2, PRKCI, FANCA, SEC11A, FMN1, COLEC12, USP32, CCNYL1, NEK4, IL15RA, PRSS12, ARHGEF18, STT3A, FAM53B, DNMBP, GRK3, ZNF10, GABRE, LAPTM4A, SDHC, STAT2, WDR44, ARAP1
Column: Table_3.XLS-upregulation-Unnamed_14
Caption: comparing IA with superficial temporal artery, 544 circRNAs upregulated while 398 of them downregulated (**Supplementary Table 5**)  Click here for additional data file

Genes (663): STRN, RLF, CCND1, SLC12A2, ZNF195, KPNA4, TRIM23, MEAF6, ZBTB44, PTPRD, PDE4D, TMEM245, ZNF318, PLEKHO1, PLEKHA1, DEGS1, NIPBL, FOS, PKN2, SEPTIN7, OCLN, TNPO1, AK2, GSK3B, PPIP5K2, GTF2B, BRMS1L, CCND2, RAB5B, PDPK1, HOXC4, SCARB2, SCD, LAPTM4A, AHCYL2, INO80D, ITPRIPL2, CAPN5, ASB11, IRF2BP2, SLCO3A1, CD2AP, MIER1, WDR76, SMCHD1, PLAG1, TET2, CERK, PIK3R1, SLC7A2, LHFPL5, HMGN2, L2HGDH, ZMIZ1, IRAK1BP1, ARHGAP21, AMOTL1, VAMP4, SLC35E3, PDE10A, SKP2, GRID1, FNIP1, TRIM2, MOSMO, KCNN3, SIPA1L3, DIPK1A, SLC30A9, FHIP2A, DDT, UBXN7, BUB3, AIMP1, PCBP2, ACTN4, VAPB, EIF5A2, HOXA3, RAB11FIP1, TAFA1, ADCY9, RAPH1, LMTK2, ARID5B, DUSP8, TNRC6B, UBE2G1, KIF2C, ADSS2, PPIL6, SIN3B, PALM2AKAP2, AR, SERTM1, ZFP36L1, NEDD4L, ARID3A, ZPBP, TSC22D2, SLCO1B3, PHAX, NFIB, TMEM47, TTYH3, ARHGEF11, STAT3, NDST1, ELOVL1, HOXA10, MED17, USP25, RNF2, PIK3CG, REV3L, AKAP8, PYHIN1, SYNJ2BP, DDX5, BRWD3, CUL2, SPSB1, KAT6B, HBS1L, SSTR3, MTPN, EPHA5, SLC8A1, ZC3H6, STAM, TTN, NAA25, XPOT, HOOK1, CSRNP3, SSPN, NR3C1, SMAD9, MBNL3, TSPYL1, RAB3GAP1, H2AZ1, TRA2B, ZFHX3, HSPE1-MOB4, KHSRP, MTDH, RNF44, LIMS1, C9orf78, NRIP1, ABCB6, SNX2, SVIP, MYBL1, ADCYAP1, MTMR4, CNOT6L, HACE1, NFIA, FBXL3, MLLT3, HNRNPU, PABIR2, INSIG1, TNFRSF9, ZNF280B, NLK, GNG13, ZRANB1, TMCO1, ERC1, EVI5, NPTN, CHSY1, IKZF3, MIDEAS, CTNNBIP1, LRIG2, ASH1L, USP6NL, HYCC2, MTF1, IKZF2, ETV6, WNT5A, NEXMIF, PLAGL2, OSBP2, TNFSF9, PITPNB, SENP1, MLLT6, GK5, TET1, GPATCH11, PHF3, PROX1, ZNF138, CPEB2, MEMO1, VENTX, TGIF1, C18orf32, DOK6, GRAMD1B, SHOX2, FOXO1, AGTPBP1, MAP3K12, NDUFB6, MFAP5, KLF6, TENT4B, CRADD, RPS3, ARHGEF33, POPDC1, ATG7, SPPL3, CSDC2, ZBTB21, DCAF17, ZXDA, DDX55, APPL1, CERS2, EPHA1, MYADM, ATP2A2, NUCLEOLIN, CYP4F11, RAB3IP, NABP2, RGS4, MKLN1, EFHC1, SCAMP2, ACVR1B, B4GALT6, RPS6KA5, DTX4, MLXIP, ATP7A, ZER1, EBNA1BP2, DCUN1D3, ZDHHC5, GIMAP7, MARCKSL1, MFSD6, RAI1, ELAVL4, LSM14A, NLGN2, LIN28B, RAB3B, ADAMTS9, RAB10, PLCL1, SLC25A27, PPP2R5E, SLC2A12, TMPRSS12, MOB4, HMGB2, SLC35F6, GULP1, ANXA5, ADORA2B, COL19A1, RORA, SLC45A4, SLITRK4, STYX, ZBTB2, UNK, ROCK2, UBXN2A, FOXM1, CHML, PTPRJ, PRIMA1, USF1, TSPAN2, FBXO9, GTPBP2, BCOR, WDR17, SIVA1, ZXDB, KLHL9, IGFBP1, SOCS3, MBNL2, ZNF800, DNAJB14, HHIP, KCNQ5, IGF2R, APOOL, HMGXB3, ZNF148, NFE2L2, ACVR2B, IPO7, PAPPA, ZIC5, CCL11, AP1AR, SLC7A11, PANK1, FOXRED2, REEP3, KANSL1L, TMEM178B, KAT6A, SV2B, IL6ST, PCDH10, GRID2, PCDHA6, SPAG7, SYP, SLC16A6, LARP1, TRAPPC6B, TAOK1, SDCBP, BZW1, TRIM13, PCDH7, ZFAND2B, HNRNPF, PXDN, ZKSCAN1, FAM117B, SNX5, TRPM6, CEP104, NR6A1, NLN, CABP4, DDX3X, C6orf89, OTX1, CDH12, KLHL15, NRF1, MRPS21, NUFIP2, SPRED1, BMP2, OXR1, PHGDH, RBM12B, LEPROT, BTG3, RTN4RL1, SMARCAD1, RC3H1, PHIP, CRIM1, ZBTB18, CCN2, SEMA3F, DDX17, CSMD1, ORC4, NFIX, SGPL1, NEK7, NCAM2, FNDC3A, ELL2, ZC3H12C, APPBP2, ZNF512B, ITSN2, RARB, AZIN1, MAT2A, ACER3, AP3D1, CREB1, PLEKHA6, NFASC, PCDH11Y, SRP72, TFAP4, LMAN2, VGLL2, SYT4, MT2A, FKBP14, TBL1XR1, CREBZF, CYGB, CD164, RASEF, ACSL4, KLHL23, FOXP1, KLHL28, PPP1R2, DDX6, ELF2, UBE2Z, RNF111, STARD8, INSYN1, SRCIN1, RABGAP1, FBXL16, KPNA2, POT1, ABI2, KLF10, HOXA11, DLC1, EPOR, BTBD10, LCOR, RFX3, ORAI2, CTNND1, TIMM10, SYNPO2, FREM2, SMAD4, TMEM184B, CDON, HUWE1, POU2F1, LOXL2, FGFBP3, ZMYM2, CC2D2A, SENP3, G3BP2, L1CAM, LRP6, PLEKHM3, MIPOL1, ARSJ, UBE2D1, UBE2H, SOCS7, NEURL1B, TMTC3, PRRG4, RAB2B, AMMECR1, PRRX1, TSLIG2, MB21D2, NCK2, TAF2, NLRP8, WNT11, FZD5, NAA20, PPARGC1A, ABHD13, RGMB, XRN1, GTF2H1, POU2F2, PHEX, TM9SF3, BTG2, PCGF2, LCLAT1, TBX18, AKAP1, DNAJC9, MCAM, TMEM106B, LRRC31, CALHM5, ZNF609, USP46, NDFIP2, ALG9, LPP, GRPEL2, TM4SF1, CITED2, IRS1, BACH2, ARHGAP22, GOLGA7, ATP2B4, KCNJ6, ZBTB33, RNF6, CADM1, POGLUT3, ACBD5, QRSL1, CCDC85C, FXN, SMCR8, KCNK1, ZBTB7A, C15orf40, MARVELD2, BCAT1, ARID1A, PLXDC2, FGF2, BCORL1, JAZF1, RBM23, NBPF12, KIAA1143, SIK3, SURF4, PTP4A2, ANKRD49, GIT1, AGPS, FLOT2, CKS2, SP1, ZMAT1, MAPK6, ERH, RUNX1T1, MYORG, LRP8, ECHDC3, YAF2, OLFML2A, ID4, RPL23A, IKZF4, CERT1, UBE2S, STX6, PTP4A1, SNRK, CHD7, FCGR3B, ANKRD29, TPPP, CXCL5, KCNJ3, HSF5, NHSL3, GSR, CNTNAP5, PPP1R1A, CLVS2, PCK1, ATXN3, RRM2, ZNF608, AKIRIN1, HMGXB4, ZNF529, PHACTR2, IGF1, SAMD12, DGKG, GABRG1, IFNAR1, LMNB2, NUCKS1, NFIC, SLC41A2, ATP5MK, HNRNPAB, VEZF1, SPATA2, LATS2, ZFP36L2, NIN, ZNF516, SAMD4B, APIP, CA8, PRKCD, PEBP1, PRKD3, NR2F2, CLEC2D, MAML3, DHX36, SERTAD3, PITPNC1, ADH1B, LDLR, MBTD1, MSL2, ALG10B, KRAS, STYK1, RSBN1L, SLC25A12, PMEPA1, SNTB1, KRT222, MATCAP2, MARCKS, MORC3, SHCBP1, FIGN, MBNL1, TXNIP, CEP97, WASL, TMEM33, PNRC1, UBASH3B, PRRC2C, PEX5L, MID1, ABT1, SYNPO2L, TRMT5, CAPRIN2, TAGLN2, FKBP1A, SEC24A, ZNF207, AMER1, HOXD10, SP4, ARL8A, DCAF4L1, PUM1, ZFX, KLF7, BMAL1, MYLIP, GRIK3, PTPRK, YWHAZ, SEC23IP, CCNK, CREBRF, BAG4, RAB11FIP3, CTLA4, NACC1, DUSP7, PTMA, RMND5A, DAPK1, WDR72, EPM2AIP1, IMPG2, ANP32E, CALM1, F2RL1, XKR6, SLC24A2, FZD6, EIF2S1, YY1, OSBPL9, FRMD3
Column: Table_4.XLSX-Sheet1-Gene
Caption: found, we searched the target genes of these microRNAs through TargetScan, miRDB, and miRTarBase (**Supplementary Table 6**)  Click here for additional data file

Paper: PMC8171118
